Paper: PMC4902960
Source: Rummagene, which extracts columns of genes from supplementary tables. Genes are given as human symbols even where the study used another organism, and not in the table's order.

Column: 13578_2016_Article_110.nxml--Gene_symbol
Caption: DEGs and those related to the pathogenesis of human neurological diseases (Fig. 2) (Table **3**)  Neurological clinical phenotypes associated with ZIKV DEGsMicrocephalyMCPH1CASKPHGDHARFGEF2ASPMCENPJCEP152SLC25A19WDR62CDK5RAP2CASC5NBNEFTUD2IER3IP1STILCEP135ZNF335NDE1DIAPH1KIF11Congenital nervous system disordersTGIF1GRIN2BSLC12A5FLNASIX3SHHFKTNPOMGNT1POMT2GLI2Epilepsy syndromeCSTBTSC1CACNB4CLCN2PCDH19KCNQ2CLN5ATP1A2LGI1SCN1BALDH5A1EFHC1EncephalitisRPSATREX1Demyelinating diseaseRTN4GALCGBS
Genes (28): CHRNA1, PRR22, CFAP141, WNT8B, SFXN2, CCNO, C21orf58, SIGLEC10, ATG16L2, MELTF, OR51E2, SGPP2, CDC20B, COLEC12, CXCL14, C6orf118, DHFR, ADAM28, GHRL, SPEF1, MAPK15, SLCO4A1, SUSD2, NXPH2, CLXN, RRM2, PI15, OLFML3

Column: 13578_2016_Article_110.nxml--Disease
Genes (46): CEP152, RTN4, ALDH5A1, PCDH19, GRIN2B, CPAP, CSTB, DIAPH1, STIL, SHH, GLI2, NDE1, FKTN, CLN5, GALC, KCNQ2, ASPM, KIF11, CEP135, TSC1, CACNB4, SCN1B, IER3IP1, EFTUD2, TGIF1, ZNF335, NBN, FLNA, POMT2, SIX3, ARFGEF2, EFHC1, WDR62, PHGDH, ATP1A2, LGI1, SLC12A5, MCPH1, TREX1, RPSA, CDK5RAP2, CLCN2, SLC25A19, KNL1, CASK, POMGNT1
